Paper: PMC9574438
Source: Rummagene, which extracts columns of genes from supplementary tables. Genes are given as human symbols even where the study used another organism, and not in the table's order.

Column: Table_2.xlsx-Sheet1-Unnamed_1
Caption: values <0.05; Benjamini Hochberg corrected Wald test, and log2 fold change >0.5 or <-0.5; **Table S2**  Click here for additional data file
Genes (621): ABCC3, ABCC5, ABCG2, ABHD17C, ACAP3, ACOD1, ACOT4, ACOT7, ACOXL, ACP2, ACP5, ACTG1, ADA2, ADAM19, ADGRE3, ADORA2A, AFDN, AGK, AIM2, ALDH18A1, ALDH1A1, ALDH1A2, ALDOC, ALOX5AP, AMDHD2, ANGEL1, ANKZF1, APOC1, APOE, ARAP2, ARHGAP10, ARMC9, ARNT2, ARRDC5, ASAP2, ASB2, ASRGL1, ATG16L2, ATP2B1, ATP6V1F, AVP, AVPI1, BAIAP2, BATF, BATF3, BCL2A1, BLTP1, BLVRB, BMP6, BNIP3, BNIP3L, BSPRY, C11orf96, C1QTNF1, C22orf42, C2CD4B, C7orf57, CA12, CAMKK1, CARD14, CASP1, CASP4, CASP5, CCDC50, CCDC71, CCL19, CCL20, CCL3, CCL3L3, CCL4, CCL4L2, CCL8, CCM2L, CCNE2, CCR6, CD109, CD274, CD300LB, CD36, CD48, CD59, CD69, CD70, CD80, CD84, CD9, CD93, CDC42EP2, CDC42EP3, CDC45, CEACAM3, CEBPA, CEMIP, CETN2, CFAP36, CFAP96, CGAS, CHPF, CHST11, CHST7, CIRSR, CKAP4, CKB, CLEC4E, CLIC5, CLMB, CLN6, CNOT6L, COXFA4L3, CPM, CPQ, CREM, CSF2, CSF3, CSF3R, CST7, CTNNAL1, CTSK, CXCL1, CXCL13, CXCL2, CXCL3, CXCL5, CXCL8, CXCR6, CXXC5, CYP3A5, CYTIP, DARS1, DDIT4, DDX60, DEF8, DEPDC5, DEXI, DHRS7, DHRS9, DIP2B, DLL1, DLL4, DNAJB5, DNAJC1, DNER, DOT1L, DPP4, DPYSL3, DSTN, DUSP16, DUSP4, DUSP8, DYRK3, EBI3, EDN1, EEPD1, EGR2, EHD2, EHF, ELOVL7, ENO1, ENO2, EPAS1, EPB41L1, EPB41L3, EPDR1, EPHX1, EPS8L2, ERGIC1, ETV3L, EXOC3, F3, FABP4, FAIM, FAM117A, FAM162A, FAS, FBXL14, FCGRT, FDX1, FECH, FERMT2, FEZ1, FFAR3, FGD1, FGFR1, FGR, FLRT2, FLT1, FN1, FNIP2, FPR1, FPR2, FUCA1, FYN, G0S2, GAPDH, GCH1, GCKR, GDF9, GGT5, GJA4, GJB2, GLIS3, GLMP, GM2A, GNA15, GNG11, GNG2, GPER1, GPI, GPNMB, GPR180, GPR183, GPR19, GPR34, GPR65, GPR68, GPR84, GTF3C2, GZMB, GZMK, HAMP, HAS1, HBA1, HBA2, HBB, HBEGF, HBG2, HDAC6, HEBP1, HECW2, HES1, HES4, HILPDA, HIVEP2, HLA-DQA1, HLA-DQB1, HLA-DRB5, HMG20B, HMGA1, HMGA2, HMGCS1, HMOX1, HPSE, HS3ST2, HS3ST3B1, HSD17B4, HSPB1, HTR7, IDO1, IER3, IFI6, IFNG, IGFBP4, IGHMBP2, IL11, IL12RB2, IL13, IL15RA, IL17A, IL17F, IL19, IL1A, IL1B, IL2, IL22, IL24, IL2RA, IL32, IL36G, IL5RA, IL6, IL7, INHBA, INSIG2, INTS13, IRAK2, ITGA1, ITGAE, ITGB8, ITPRIPL1, IVNS1ABP, JAKMIP1, JUP, KCNE1, KCNE5, KCNN3, KCNN4, KDM3A, KDM5B, KIAA0825, KIAA0930, KIAA1217, KIF3B, KLHDC8B, KLHL6, KREMEN1, LAMB3, LAMC2, LAMP3, LAT2, LDHA, LGALS3, LGMN, LILRA5, LIMK2, LMO4, LPL, LRG1, LRIG1, LRP8, LRRC37A3, LRRC38, LRRC8C, LTA, LTA4H, LTB4R, LUZP1, LY6K, LY86, MACROH2A1, MAMLD1, MAP1LC3A, MAP3K4, MAPKAPK2, MARCKS, MCC, MCOLN2, MCRIP2, MEAK7, MET, METRNL, METTL1, METTL9, MGLL, MGST1, MICALL2, MITF, MMP1, MMP10, MMP14, MMP19, MMP7, MPP1, MRAS, MRPL52, MS4A4A, MSR1, MT1E, MT1F, MT1G, MT1H, MT1M, MT1X, MT2A, MTHFS, MUCL1, MYL12A, MYL12B, MYO1B, MYO1G, NAB2, NAMPT, NCAPH, NCKIPSD, NCLN, NDFIP2, NEDD4L, NEDD9, NEK4, NEK6, NFKBIZ, NIBAN1, NISCH, NKX3-1, NLN, NOL6, NPL, NR1H3, NRROS, NT5E, NTAN1, NTN4, NTRK1, NTSR1, NUP214, NWD2, ODAPH, OLIG2, OSBPL1A, OSM, OSMR, OXSM, P2RX7, P2RY6, P4HA1, P4HA3, PAG1, PALLD, PAM, PAQR5, PARVG, PAX8, PCBP4, PDE4B, PDGFA, PDPN, PDXDC1, PECAM1, PFKFB3, PFKFB4, PFKP, PGAM1, PGAP1, PGK1, PGM1, PHLDA1, PHLDA2, PHLDA3, PI3, PI4K2A, PIM1, PITPNC1, PLA2G15, PLAC8, PLAT, PLAUR, PLBD1, PLD3, PLEKHF1, PLEKHG2, PLP2, PLPP3, PLSCR1, PLXNB2, PMAIP1, PMEPA1, POFUT4, POR, PPARG, PPCDC, PPIF, PPP1R3B, PRCP, PRELID1, PRKAG2, PROCR, PSMD14, PTGER4, PTGES, PTGS2, PTPN1, PTPN13, PTX3, QSOX1, QTGAL, RAB27A, RAB31, RAB33A, RAB3C, RAB42, RAC3, RASEF, RBM27, RCAN1, RCAN2, RCBTB2, RECQL5, RETN, RGS1, RGS16, RGS2, RIC3, RIDA, RILPL2, RLF, RNASE1, RNASE6, RNF135, RNF144B, RNF19B, RORA, RPS6KA1, RPS6KA2, RRAD, RRM2, S100A13, S100A8, S100A9, S100P, SAMD14, SAMHD1, SAMSN1, SAP30, SASH1, SCARF1, SCG5, SDC2, SDC3, SERPINA1, SERPINB1, SERPINB4, SERPINB7, SERPINB9, SGK1, SGSH, SGTB, SH3PXD2B, SIGLEC15, SLAMF1, SLAMF7, SLC12A3, SLC12A8, SLC16A10, SLC17A5, SLC1A3, SLC22A1, SLC23A2, SLC25A37, SLC26A11, SLC27A1, SLC27A2, SLC29A3, SLC29A4, SLC2A1, SLC2A3, SLC37A2, SLC38A6, SLC39A8, SLC44A1, SLC48A1, SLC49A3, SLC4A10, SLC5A3, SLC66A3, SLC6A6, SLC7A5, SLC8B1, SLCO4A1, SMAGP, SNAI1, SNAI3, SNIP1, SNN, SNX9, SOCS1, SOCS3, SOD2, SORBS3, SORT1, SOX5, SPP1, SSTR2, ST14, ST3GAL5, ST7, STEAP1B, STK39, SUCNR1, SYNJ2, SYTL3, TAF9B, TBC1D2, TDP2, TDRD3, TECPR1, TENT5A, TESC, TESK2, THEMIS, THOC3, TLR2, TLR5, TMEM120B, TMEM132A, TMEM45B, TMPRSS3, TMPRSS6, TMT1A, TNFAIP6, TNFRSF18, TNFRSF21, TNFRSF4, TNFSF15, TNIP3, TPBG, TPCN1, TPCN2, TPI1, TRAF1, TRAF3IP2, TREM1, TRIM33, TRIM36, TRPM2, TRPV4, TSPAN4, TUBB2A, UBALD2, UBASH3A, UBASH3B, UBXN11, ULBP2, UPK1A, UPP1, USF2, UTS2, VAT1, VGLL4, VNN1, VNN2, VPREB3, VWA5A, WDR91, WNT10A, WNT5A, YEATS2, ZBTB32, ZC3H12A, ZNF229, ZNF490, ZNF646, ZNF821

Column: Table_3.xlsx-MAC-gene; Table_3.xlsx-MAC-hgnc_symbol
Caption: were significant for the interaction term (together being Mav-dependent; FDR <0.05, Figure 4A and **Table S3**)  Click here for additional data file
Genes (138): AASS, ABCC10, ADAMTS7, ADGRG6, AHI1, AKR1C3, ALDH1L1, AMOTL1, ANK1, ANKRD28, ARMH4, ASTN1, BET1L, BMPR1B, C1orf50, C21orf58, C3orf80, C9orf43, CACNG8, CALN1, CCDC171, CCNB1IP1, CDAN1, CDKN1C, CFAP61, CGAS, CHRM3, COMMD2, CRISPLD1, DAB1, DAPP1, DCAF7, DLK1, DNAH10, DNAH14, DNAL1, DPY19L2, DSEL, DTNBP1, DUOX2, DUS3L, DYTN, EFCAB5, EFCC1, ELMO2, ENAH, ESAM, FAM171A1, FBXL13, FHL1, GAS6, GFI1B, GIMAP8, GLIPR2, GNAI1, GNPTAB, GRIK5, GSTO2, HASPIN, HCST, HNRNPF, HOXA5, HSPA4L, ILDR2, IRS2, ITGA2B, JCHAIN, JOSD2, KIT, KLHL21, LRRIQ3, MAFA, MAP2, MAST4, MDGA2, MED12L, MEIS1, MEST, MIPOL1, MMRN1, MPDZ, MPPED2, MSRB3, MVP, MYO16, NECAP2, NEFM, NOS2, NPHP1, NPR3, NTRK2, P2RX1, PACRG, PCNX3, PCYT1B, PEAR1, PELI2, PGAP4, PGM5, PIEZO2, PLEKHA6, PLEKHF2, PLOD2, PPFIBP1, PRC1, PROM1, PTPRD, RGMA, RGS2, SLC15A4, SLC28A2, SLC4A10, SPINK2, SPTBN2, STXBP5, SUB1, SULT1C4, SYDE2, SYNJ2, TAMALIN, TAS1R1, THRAP3, TICAM2, TLCD2, TMEM273, TRH, TRIM58, TSPYL6, TTLL2, ULK4, ZBTB16, ZNF134, ZNF415, ZNF521, ZNF555, ZNF566, ZNF814, ZSCAN31

Column: Table_3.xlsx-Mav-gene
Caption: were significant for the interaction term (together being Mav-dependent; FDR <0.05, Figure 4A and **Table S3**)  Click here for additional data file
Genes (86): AGO1, AOAH, ASXL2, CABLES1, CASP1, CASP4, CCDC90B, CCL4, CCL8, CD40, CD48, CD80, CITED2, COL5A1, CREB3L4, CSK, DAXX, DEK, DNAAF1, EHD2, EHD4, ELMO1, EPHB6, FAM20A, FGD2, FHOD1, HIVEP3, IL6, IRF8, KCNJ2, KDM5B, LITAF, LSS, MIMS2, MYB, NABP1, NBN, NFE2, NFKB1, PARP16, PBX1, PLEK, PPP1R18, PREX1, PTGER4, PTGIR, PTPN1, PTPN2, RAPGEF2, RELA, RHEX, RNF19B, ROBO4, SAXO1, SBNO2, SCHIP1, SEMA3A, SERPINB9, SFMBT2, SGIP1, SIPA1, SLC13A4, SLC27A2, SLC39A10, SLC40A1, SLC8A3, SMAP2, SPTLC3, SRF, SRGAP2, SRI, SSBP2, STX1A, STXBP1, SYDE1, SZRD1, THOC3, TLK1, TMED4, TMEM185B, TMSB4X, TNIP3, TOP1, ZBTB21, ZNF385D, ZNF443

Column: Table_3.xlsx-Mav-hgnc_symbol
Caption: were significant for the interaction term (together being Mav-dependent; FDR <0.05, Figure 4A and **Table S3**)  Click here for additional data file
Genes (87): AGO1, AOAH, ASXL2, CABLES1, CASP1, CASP4, CCDC90B, CCL4, CCL8, CD40, CD48, CD80, CITED2, COL5A1, CREB3L4, CSK, DAXX, DEK, DNAAF1, EHD2, EHD4, ELMO1, EPHB6, FAM20A, FGD2, FHOD1, HIVEP3, IL6, IRF8, KCNJ2, KDM5B, LITAF, LSS, MIMS2, MYB, NABP1, NBN, NFE2, NFKB1, ORAI1, PARP16, PBX1, PLEK, PPP1R18, PREX1, PTGER4, PTGIR, PTPN1, PTPN2, RAPGEF2, RELA, RHEX, RNF19B, ROBO4, SAXO1, SBNO2, SCHIP1, SEMA3A, SERPINB9, SFMBT2, SGIP1, SIPA1, SLC13A4, SLC27A2, SLC39A10, SLC40A1, SLC8A3, SMAP2, SPTLC3, SRF, SRGAP2, SRI, SSBP2, STX1A, STXBP1, SYDE1, SZRD1, THOC3, TLK1, TMED4, TMEM185B, TMSB4X, TNIP3, TOP1, ZBTB21, ZNF385D, ZNF443
